Gene lists read by software from the paper's tables and supplementary files (Rummagene). Names were converted to human gene symbols, whatever the organism studied; row order is not kept.

Genes (9): CSPG4 FABP7 FOXG1 GFAP PAX6 PGP SOX17 SOX2 VIM
Column: mmc1.pdf-1-Antibody; mmc3.pdf-6-Antibody

Genes (9): CLDN5 COL4A1 LAMA1 LRP1 MMP2 OCLN PECAM1 PGP SLC2A1
Column: mmc1.pdf-2-Target; mmc3.pdf-7-Target

Paper: PMC11252484
